Paper: PMC8310854
Source: Rummagene, which extracts columns of genes from supplementary tables. Genes are given as human symbols even where the study used another organism, and not in the table's order.

Column: 432_2021_Article_3679.nxml--Genes_over-_under-expressed
Caption: Even though a dependence of WQF 044 on the Bcl-**2**  PCR analysis of WQF 044 treated Nalm6 cellsBcl-2BAXCD95Cytochrome CDIABLOFADD
Genes (5): BAX BCL2 DIABLO FADD FAS
